Paper: PMC3835139
Source: Rummagene, which extracts columns of genes from supplementary tables. Genes are given as human symbols even where the study used another organism, and not in the table's order.

Column: 1744-8069-9-57.nxml--Cartilage
Caption: green for the detection of real-time changes. Primers were designed using Primer blast (Table **4**)  Primer sequencesIBA1GCSFRCCL2CCL918 s
Genes (9): AREG CCL17 CCL2 CCL22 CCL7 CXCL13 EDN1 IL11 PTGES

Column: 1744-8069-9-57.nxml--Fat_pad
Caption: green for the detection of real-time changes. Primers were designed using Primer blast (Table **4**)  Primer sequencesIBA1GCSFRCCL2CCL918 s
Genes (10): ARTN CCL17 CCL2 CCL22 CCL7 IL11 IL1A IL1B KITLG LIF

Column: 1744-8069-9-57.nxml--Unnamed_5
Caption: green for the detection of real-time changes. Primers were designed using Primer blast (Table **4**)  Primer sequencesIBA1GCSFRCCL2CCL918 s
Genes (10): AREG BDNF CCL1 CCL21 CXCL5 EBI3 IL1A IL3 IL7 NRG1

Column: 1744-8069-9-57.nxml--Greater_than_2_FC
Caption: green for the detection of real-time changes. Primers were designed using Primer blast (Table **4**)  Primer sequencesIBA1GCSFRCCL2CCL918 s
Genes (9): AREG ARTN CCL17 CCL2 CCL7 CXCL13 CXCL2 IL18 XCL1

Column: 1744-8069-9-57.nxml--Unnamed_4
Caption: green for the detection of real-time changes. Primers were designed using Primer blast (Table **4**)  Primer sequencesIBA1GCSFRCCL2CCL918 s
Genes (10): ARTN CCL2 CCL21 CCL3 CCL5 CCL7 EREG IL6 PROK2 XCL1

Column: 1744-8069-9-57.nxml--Unnamed_6
Caption: green for the detection of real-time changes. Primers were designed using Primer blast (Table **4**)  Primer sequencesIBA1GCSFRCCL2CCL918 s
Genes (10): ARTN BDNF CCL2 CCL22 CCL4 CCL7 CXCL16 IL18 IL1A IL7

Column: 1744-8069-9-57.nxml--Unnamed_8
Caption: green for the detection of real-time changes. Primers were designed using Primer blast (Table **4**)  Primer sequencesIBA1GCSFRCCL2CCL918 s
Genes (10): AIF1 AREG ARTN BDNF CCL2 CCL21 CCL4 CCL7 IL18 XCL1
